Paper: PMC7593571
Source: Rummagene, which extracts columns of genes from supplementary tables. Genes are given as human symbols even where the study used another organism, and not in the table's order.

Column: Table_3.XLSX-Supp_Table_1-Supp_Table_2_TFs_enriched_in_the_significantly_downregulated_genes_upon_anti-VISTA_treatment_followed_by_acute_LPS_stimulation
Caption: of these TFs was confirmed by TF enrichment analysis (Figure 3C, Supplementary Figure 2A, **Supplementary Table 2**)  Click here for additional data file
Genes (17): BCL3, DAXX, EGR1, IKBKB, IRF1, IRF5, IRF8, JUN, NFKB1, PPARA, REL, RELA, SMAD7, SP1, SPI1, STAT1, TF

Column: Table_2.XLSX-Supp_Table_3-Supp_Table_3_TFs_enriched_in_the_DEGs_across_the_time-course_of_human_monocytes_treated_with_anti-VISTA
Caption: that NFKB1, and RelA targets were significantly enriched among downregulated genes (Supplementary Figure 4C, **Supplementary Table 3**)  Click here for additional data file
Genes (33): ATF4, BRCA1, CIITA, CREB1, E2F1, EGR1, ESR1, GATA3, HOXA10, HOXD3, IRF1, JUN, JUND, MSC, NFKB1, NFKBIA, NR1I2, PARP1, PPARA, PPARG, REL, RELA, RFX5, SP1, SPI1, STAT1, STAT2, STAT3, TF, TNFAIP3, TRERF1, USF1, ZNF148

Column: Table_1.XLSX-Supp_Table_1-Supp_Table_1_TFs_significantly_enriched_in_non-tolerizable_LPS_genes
Caption: TF enrichment analysis of these genes yielded significant enrichments for NFkB1, Rel, and Rela (**Supplementary Table 1**)  Click here for additional data file
Genes (8): CBX7, HIF1A, MYC, NFKB1, REL, RELA, SP1, TF
